Source: Rummagene, which extracts columns of genes from supplementary tables. Genes are given as human symbols even where the study used another organism, and not in the table's order.

Genes (9): UPK3BL1, PARD3, UPK3BL2, LRP1, BRAP, ABCB8, DZIP1L, LACTBL1, PIGV
Column: Table1.docx-6-Gene

Paper: PMC13642824
